Paper: PMC3192775
Source: Rummagene, which extracts columns of genes from supplementary tables. Genes are given as human symbols even where the study used another organism, and not in the table's order.

Column: 1476-4598-10-122.nxml--Gene
Caption: Total RNA was isolated from cell pellets using Trizol reagent. Total RNA (**1**)  PCR Primer SequencesCTGFMMP-2MMP-3MMP-9Cyclin D1GAPDH
Genes (5): MMP9 MMP2 MMP3 CCN2 GAPDH
